Paper: PMC6864631
Gene lists read by software from the paper's tables and supplementary files (Rummagene). Names were converted to human gene symbols, whatever the organism studied; row order is not kept.

Column: sensors-19-04669.nxml--Unnamed_0
Caption: The soil properties provided by the standard testing center are summarized in **Table 1**  Soil sample informationDmD1D2D3D4D5D6D7D8D9
Genes (6): ACKR2 CENPX DIO2 DIO3 MAB21L3 UBA7
